Paper: PMC11600779
Gene lists read by software from the paper's tables and supplementary files (Rummagene). Names were converted to human gene symbols, whatever the organism studied; row order is not kept.

Column: mmc1.docx-3-GENE
Genes (18): RIPOR2 FGFBP2 SPN IL2RG HSPA8 METRNL EMP3 ABI3 APOBEC3G PLAC8 EVL LIMD2 IFNG CYBA ARL4C ARHGAP9 IDI1 CD7
